Source: Rummagene, which extracts columns of genes from supplementary tables. Genes are given as human symbols even where the study used another organism, and not in the table's order.

Genes (2309): AADACL2, AADAT, AAK1, AANAT, AARS1, AARS2, AASS, ABAT, ABCC2, ABCC8, ABCC9, ABCE1, ABCG1, ABL1, ABL2, ABO, ACACA, ACACB, ACAD8, ACADS, ACADSB, ACAN, ACAT1, ACAT2, ACCS, ACE, ACE2, ACHE, ACOT13, ACOX1, ACP1, ACP2, ACP3, ACP4, ACP5, ACP6, ACSL1, ACSL3, ACSL4, ACSS2, ACTA1, ACTR2, ACVR1, ACVR1B, ACVR1C, ACVR2A, ACVR2B, ACVRL1, ACY1, ACY3, ACYP2, ADAM33, ADAMTS5, ADCK1, ADCK2, ADCK5, ADH1B, ADH1C, ADH4, ADH5, ADK, ADORA1, ADORA2A, ADORA2B, ADORA3, ADRA1A, ADRA1B, ADRA1D, ADRA2A, ADRA2B, ADRA2C, ADRB1, ADRB2, ADRB3, ADSS1, AFG3L2, AGTR1, AGTR2, AGXT, AGXT2, AHCY, AK1, AK2, AK3, AK4, AK5, AK7, AK8, AKAP1, AKAP10, AKAP11, AKAP12, AKAP13, AKAP14, AKAP3, AKAP4, AKAP5, AKAP6, AKAP7, AKAP8, AKAP8L, AKAP9, AKR1A1, AKR1B1, AKR1B10, AKT1, AKT2, AKT3, ALAS1, ALAS2, ALDH18A1, ALDH1A2, ALDH1B1, ALDH1L1, ALDH3A1, ALDH3A2, ALDH3B1, ALDH4A1, ALDH5A1, ALDH9A1, ALK, ALLC, ALOX5, ALPG, ALPI, ALPK1, ALPK2, ALPK3, ALPL, AMHR2, AMN, AMT, AMY2A, AMY2B, ANKK1, ANXA2, ANXA3, ANXA5, APCS, APOE, APOH, APRT, ARAF, ARF1, ARF4, ARF6, ARHGAP26, ARL1, ARL3, ARL5B, ARPC1B, ARPC2, ARPC3, ARPC4, ARPC5, ARSA, ART1, ASGR2, ASPA, ASRGL1, ASS1, ATM, ATOX1, ATP1A1, ATP2A1, ATP2C1, ATP4A, ATP5F1A, ATP5F1B, ATP5F1C, ATP6V1A, ATP6V1B2, ATP6V1C1, ATP8A1, ATR, AURKA, AURKAIP1, AURKB, AURKC, AVPR1A, AVPR1B, AVPR2, AXL, AZGP1, B2M, B4GALT1, B4GALT2, B4GALT3, B4GALT4, BACE1, BAG1, BAIAP2L1, BBOX1, BCAT2, BCKDK, BCR, BDH1, BDKRB2, BEGAIN, BGLAP, BHMT, BHMT2, BLK, BLVRA, BLVRB, BMP2K, BMPR1A, BMPR1B, BMPR2, BMX, BPHL, BPI, BRAF, BRD2, BRD3, BRD4, BRDT, BRSK1, BRSK2, BST1, BTK, BUB1, BUB1B, C17orf75, C1QA, C1QB, C1QC, C1R, C1S, C3, C4A, C4B, C5, C8G, CA1, CA10, CA11, CA12, CA13, CA14, CA2, CA3, CA4, CA5A, CA5B, CA6, CA7, CA8, CA9, CACNA1A, CACNA1B, CACNA1C, CACNA1D, CACNA1I, CACNA1S, CACNA2D1, CACNA2D2, CACNB1, CACNB2, CACNB3, CACNB4, CACNG1, CALM1, CALM2, CALM3, CALR, CALY, CAMK1, CAMK1D, CAMK1G, CAMK2A, CAMK2B, CAMK2D, CAMK2G, CAMK2N1, CAMK4, CAMKK1, CAMKK2, CAMKV, CAMLG, CAMP, CANT1, CANX, CAPN1, CAPNS1, CARTPT, CASK, CASP7, CASR, CAST, CAT, CAVIN3, CAVIN4, CBR1, CBS, CCKAR, CCL8, CCR5, CCT3, CD1A, CD1D, CD209, CD247, CD33, CD3D, CD3E, CD3G, CD4, CD46, CD52, CD55, CD80, CD86, CDA, CDC14A, CDC14B, CDC25A, CDC25B, CDC25C, CDC42BPA, CDC42BPB, CDC42BPG, CDC42SE2, CDC7, CDH5, CDK1, CDK10, CDK11A, CDK11B, CDK12, CDK13, CDK14, CDK15, CDK16, CDK17, CDK18, CDK19, CDK2, CDK20, CDK3, CDK4, CDK5, CDK5R1, CDK5R2, CDK6, CDK7, CDK8, CDK9, CDKL1, CDKL2, CDKL3, CDKL4, CDKL5, CDKN1A, CDKN1B, CDKN1C, CDKN2A, CDKN2B, CDKN2C, CDKN2D, CDKN3, CDO1, CEACAM1, CEACAM5, CEL, CELA1, CELA2A, CERK, CERKL, CES1, CFB, CFD, CFL1, CFTR, CGA, CHD1, CHEK1, CHEK2, CHIA, CHIT1, CHKA, CHKB, CHM, CHRM1, CHRM2, CHRM4, CHRM5, CHRNA1, CHRNA10, CHRNA2, CHRNA3, CHRNA4, CHRNA5, CHRNA6, CHRNA7, CHRNA9, CHRNB1, CHRNB2, CHRNB3, CHRNB4, CHRND, CHRNE, CHRNG, CHUK, CIB2, CIB3, CILK1, CINP, CIT, CKB, CKM, CKMT1A, CKMT1B, CKMT2, CKS2, CLC, CLCN2, CLCNKA, CLEC3B, CLK1, CLK2, CLK3, CLK4, CLPB, CLPP, CLPS, CLPX, CMA1, CMAS, CMPK1, CNKSR1, CNKSR3, CNR1, CNR2, COL2A1, COMP, COMTD1, COQ8A, COQ8B, COX5A, COX5B, COX6A2, COX7A1, COX7B, COX7C, COX8A, COXFA4L2, CP, CPA1, CPB1, CPD, CPE, CPO, CPS1, CPT2, CRAT, CRB2, CRH, CROT, CRP, CRPPA, CRYBB1, CRYZ, CS, CSAD, CSF1R, CSF2RA, CSF2RB, CSK, CSNK1A1, CSNK1A1L, CSNK1D, CSNK1E, CSNK1G1, CSNK1G2, CSNK1G3, CSNK2A1, CSNK2A2, CSNK2B, CTDNEP1, CTDP1, CTDSP1, CTDSP2, CTDSPL, CTH, CTLA4, CTNS, CTRB1, CTSF, CTSG, CTSH, CTSK, CTSL, CTSS, CTSV, CUBN, CUTA, CXCL10, CXCR1, CYB5A, CYB5B, CYB5R1, CYC1, CYGB, CYP2C18, CYP2C8, CYP2C9, CYP2D6, CYP3A5, CYP4A11, CYSLTR1, CYSLTR2, CYTH2, CYTH3, DAO, DAPK1, DAPK2, DAPK3, DAPP1, DARS1, DARS2, DBF4, DBH, DBI, DCD, DCK, DCLK1, DCLK2, DCLK3, DCPS, DCTD, DCXR, DDAH1, DDAH2, DDC, DDR1, DDR2, DDX39B, DECR1, DGKA, DGKB, DGKD, DGKE, DGKG, DGKH, DGKI, DGKK, DGKQ, DGKZ, DGUOK, DHCR7, DHFR2, DHODH, DHPS, DHRS11, DHRS4, DHRS4L2, DLAT, DLD, DLG4, DMPK, DNASE1, DNPEP, DNTT, DOK1, DOLPP1, DPEP1, DPH5, DPP4, DPP6, DRD1, DRD2, DRD3, DRD4, DRD5, DSTN, DSTYK, DTYMK, DUSP10, DUSP11, DUSP12, DUSP14, DUSP15, DUSP16, DUSP18, DUSP19, DUSP2, DUSP21, DUSP22, DUSP23, DUSP3, DUSP6, DUSP7, DUSP8, DUT, DYRK1A, DYRK1B, DYRK2, DYRK3, DYRK4, EARS2, ECE1, EDA, EEA1, EEF2, EEF2K, EFNB2, EGFR, EGLN1, EGLN2, EGLN3, EHHADH, EIF2AK1, EIF2AK2, EIF2AK3, EIF2AK4, ELANE, ELOVL4, ELP1, ELSPBP1, EN2, ENO3, ENOPH1, ENPEP, ENPP1, ENPP2, ENPP3, EPHA1, EPHA10, EPHA2, EPHA3, EPHA4, EPHA5, EPHA6, EPHA7, EPHA8, EPHB1, EPHB2, EPHB3, EPHB4, EPHB6, EPHX2, EPM2A, EPN1, EPOR, EPRS1, EPS8L1, EPX, ERBB2, ERBB3, ERBB4, ERN1, ERN2, ERO1B, ESD, ESRRG, ETFDH, ETNK1, ETNK2, EXTL2, F10, F11, F13A1, F2, F2R, F3, F5, F7, F9, FAAH, FABP6, FADS1, FADS2, FAH, FARS2, FARSA, FARSB, FASTK, FBP1, FBP2, FCER1A, FCER1G, FCGR3A, FCGR3B, FCRL2, FCSK, FDX1, FDXR, FECH, FER, FES, FFAR1, FGA, FGB, FGF4, FGFR1, FGFR2, FGFR3, FGFR4, FGG, FGGY, FGR, FLT1, FLT3, FLT3LG, FLT4, FN3K, FN3KRP, FNTA, FNTB, FOLH1, FOLR2, FOLR3, FPGS, FPR1, FRK, FSHR, FST, FTCD, FTH1, FTL, FXYD2, FYN, G6PC1, G6PC2, G6PC3, GAA, GABBR1, GABBR2, GABRA1, GABRA2, GABRA3, GABRA4, GABRA5, GABRA6, GABRB1, GABRB2, GABRB3, GABRD, GABRE, GABRG1, GABRG2, GABRG3, GABRP, GABRQ, GABRR1, GABRR2, GABRR3, GAD1, GAD2, GADL1, GAK, GALE, GALK1, GALK2, GALM, GALNT1, GAPDH, GAPDHS, GART, GATM, GBA1, GCA, GCAT, GCDH, GCGR, GCH1, GCK, GCSH, GDI1, GET3, GFER, GFUS, GGCX, GGPS1, GHRHR, GIT1, GIT2, GK, GK2, GK5, GKAP1, GLA, GLDC, GLIPR2, GLP1R, GLP2R, GLRA1, GLRA2, GLRA3, GLRB, GLRX, GLRX2, GLS, GLS2, GLT6D1, GLTP, GLUD1, GLUD2, GLUL, GLYAT, GLYATL1, GLYATL2, GM2A, GMDS, GMPR, GNAT1, GNB1, GNE, GNG2, GNGT1, GNLY, GNMT, GNPDA1, GNRHR, GOT1, GOT2, GP1BA, GP9, GPD1, GPR18, GPRC5A, GPT2, GPX1, GPX2, GPX3, GPX5, GPX6, GPX7, GPX8, GRIA1, GRIA2, GRIA3, GRID1, GRID2, GRIK2, GRIK3, GRIK4, GRIK5, GRIN1, GRIN2C, GRIN2D, GRIN3A, GRIN3B, GRK1, GRK2, GRK3, GRK4, GRK5, GRK6, GRK7, GRM2, GRM4, GRM7, GRM8, GSK3A, GSK3B, GSR, GSS, GSTA2, GSTA3, GSTA4, GSTA5, GSTK1, GSTM4, GSTO1, GSTO2, GSTT2, GUCA1A, GUCY2C, GUCY2D, GUCY2F, GUK1, GUSB, GYG1, GZMB, H6PD, HACD1, HACD2, HADH, HADHA, HAGH, HAL, HAO1, HAO2, HARS1, HASPIN, HBA1, HBB, HBG1, HCK, HCN2, HCRT, HDC, HEXB, HGS, HIBADH, HIBCH, HIF1AN, HINT1, HIPK1, HIPK2, HIPK3, HIPK4, HK1, HK2, HK3, HLA-A, HLA-B, HLA-DQA2, HLA-DQB1, HLA-DRB1, HLCS, HMGCL, HMGCR, HMGCS1, HMOX2, HNF4G, HNMT, HPD, HPGDS, HPN, HPRT1, HPX, HRH1, HRH2, HRH3, HRH4, HS3ST1, HS3ST3A1, HSD11B2, HSD17B10, HSD17B11, HSD17B6, HSD17B7, HSD17B8, HSPG2, HTR1A, HTR1B, HTR1D, HTR1E, HTR1F, HTR2A, HTR2B, HTR2C, HTR3A, HTR4, HTR6, HTR7, HUNK, IARS1, IARS2, IBTK, IDE, IDH3A, IDH3B, IDH3G, IFNAR2, IFNGR1, IFNGR2, IGF1R, IGFBP7, IGSF10, IKBKB, IKBKE, IKBKG, IL11RA, IL2RB, IL2RG, IL3RA, IL4I1, IL5, IL6R, ILK, ILKAP, IMPA1, INPP1, INPP4B, INPP5A, INPP5B, INPP5D, INPP5E, INPP5F, INPP5J, INPP5K, INPPL1, INS, INSR, INSRR, IP6K1, IP6K2, IP6K3, IRAK1, IRAK1BP1, IRAK2, IRAK3, IRAK4, IRGC, ISG20, ISYNA1, ITGA2B, ITGA4, ITGAL, ITK, ITPA, ITPK1, ITPKA, ITPKB, ITPKC, IYD, JAK1, JAK2, JAK3, JAKMIP1, KALRN, KARS1, KAT2A, KAT5, KCNA1, KCNA4, KCNC4, KCND2, KCND3, KCNE1, KCNH2, KCNH6, KCNH7, KCNJ1, KCNJ11, KCNJ12, KCNJ3, KCNJ5, KCNJ6, KCNJ8, KCNK1, KCNK2, KCNK3, KCNK6, KCNK9, KCNMA1, KCNMB1, KCNMB2, KCNMB3, KCNMB4, KCNN1, KCNN2, KCNN3, KCNN4, KCNQ1, KCNQ2, KCNQ3, KDM5D, KDR, KHK, KIDINS220, KIF1A, KIF3B, KIF5B, KIT, KLK1, KLK6, KRT12, KRT7, KRT8, KRTAP5-3, KSR1, KSR2, KYAT1, KYAT3, KYNU, L3MBTL1, LALBA, LAMTOR3, LAP3, LARS1, LARS2, LAT, LATS1, LATS2, LCK, LCMT1, LCMT2, LCN2, LCN9, LCT, LCTL, LDHAL6A, LDHAL6B, LDHC, LGALS2, LGALS7, LGALS9, LGSN, LHCGR, LHPP, LIAS, LIMK1, LIMK2, LIPA, LIPF, LIPJ, LIPT1, LMAN1, LMTK1, LMTK2, LMTK3, LPA, LPL, LRAT, LRP1, LRRK1, LRRK2, LSM6, LSS, LTA, LTA4H, LTC4S, LTF, LTK, LY96, LYN, LYZ, M6PR, MADD, MAGI2, MAGI3, MAK, MAN1A1, MAN1B1, MAN2A1, MAOB, MAP1A, MAP2K1, MAP2K2, MAP2K3, MAP2K4, MAP2K5, MAP2K6, MAP2K7, MAP3K1, MAP3K10, MAP3K11, MAP3K12, MAP3K13, MAP3K14, MAP3K15, MAP3K19, MAP3K2, MAP3K20, MAP3K3, MAP3K4, MAP3K5, MAP3K6, MAP3K7, MAP3K8, MAP3K9, MAP4K1, MAP4K2, MAP4K3, MAP4K4, MAP4K5, MAPK1, MAPK10, MAPK11, MAPK12, MAPK13, MAPK14, MAPK15, MAPK3, MAPK4, MAPK6, MAPK7, MAPK8, MAPK8IP1, MAPK8IP2, MAPK8IP3, MAPK9, MAPKAP1, MAPKAPK2, MAPKAPK3, MAPKAPK5, MAPKBP1, MARCKS, MARK1, MARK2, MARK3, MARK4, MASP2, MAST1, MAST2, MAST3, MAST4, MASTL, MAT1A, MAT2A, MATK, MB, MBL2, MC2R, MCCC1, MCCC2, MCFD2, ME2, ME3, MED1, MELK, MERTK, MET, METAP1, METAP2, MGAM, MGAT1, MGST1, MGST2, MGST3, MINK1, MINPP1, MKNK1, MKNK2, MLKL, MMAA, MMAB, MMACHC, MME, MMP1, MMP10, MMP11, MMP12, MMP13, MMP16, MMP17, MMP19, MMP20, MMP21, MMP24, MMP25, MMP26, MMP27, MMP28, MMP3, MMP7, MMP8, MMUT, MOCOS, MOK, MOS, MPRIP, MR1, MS4A1, MS4A2, MSRA, MST1R, MTAP, MTFMT, MTHFD2, MTM1, MTMR1, MTMR10, MTMR11, MTMR12, MTMR14, MTMR2, MTMR3, MTMR4, MTMR6, MTMR7, MTMR8, MTMR9, MTNR1A, MTNR1B, MTOR, MTR, MTRR, MTTP, MUC2, MUSK, MVK, MYH14, MYH7, MYL12A, MYL6B, MYLK, MYLK2, MYLK3, MYLK4, MYO1D, MYO3A, MYO3B, NADK, NADSYN1, NAGA, NAGK, NAGLU, NAGPA, NAGS, NAPB, NARS1, NARS2, NCAN, NCOA5, NDST1, NDUFA1, NDUFA10, NDUFA11, NDUFA12, NDUFA2, NDUFA5, NDUFA6, NDUFA7, NDUFA8, NDUFA9, NDUFAB1, NDUFB1, NDUFB10, NDUFB3, NDUFB4, NDUFB5, NDUFB6, NDUFB7, NDUFB9, NDUFC1, NDUFC2, NDUFS1, NDUFS2, NDUFS3, NDUFS4, NDUFS5, NDUFS6, NDUFS8, NDUFV1, NDUFV2, NDUFV3, NEDD8-MDP1, NEK1, NEK10, NEK11, NEK2, NEK3, NEK4, NEK5, NEK6, NEK7, NEK8, NEK9, NEU1, NEU2, NFS1, NGB, NGF, NID1, NIM1K, NISCH, NLK, NME1, NME2, NME3, NME4, NME5, NME6, NME7, NMNAT1, NMNAT3, NMRAL1, NMT1, NMT2, NNMT, NNT, NOXO1, NPC1L1, NPPB, NPR1, NPR2, NPR3, NPSR1, NPY2R, NQO1, NQO2, NR1H2, NR1H3, NR1H4, NR1I2, NR1I3, NR3C2, NRBP1, NRBP2, NRGN, NRIP1, NRK, NSDHL, NSF, NT5C, NT5C2, NT5M, NTRK1, NTRK2, NTRK3, NTSR2, NUAK1, NUAK2, NUCKS1, NUDT9, OAS1, OAT, OAZ2, OAZ3, OBSCN, ODC1, OGDH, OGFOD1, OGFOD2, OPLAH, OPRD1, OPRK1, OPRL1, OPRM1, OTC, OXCT1, OXCT2, OXSR1, OXT, OXTR, P2RY12, P2RY2, P3H1, P3H2, P3H3, P4HA1, P4HA2, P4HB, P4HTM, PACSIN1, PACSIN2, PACSIN3, PADI1, PADI2, PADI3, PADI4, PADI6, PAEP, PAH, PAICS, PAK1, PAK2, PAK3, PAK4, PAK5, PAK6, PAM, PANK1, PANK2, PANK3, PANK4, PANX1, PAPOLA, PAPSS1, PARK7, PARP15, PARS2, PASK, PBK, PCBD1, PCCB, PCK1, PCMT1, PCSK1, PCSK2, PCTP, PCYT1A, PCYT1B, PDC, PDE10A, PDE11A, PDE1B, PDE3A, PDE3B, PDE4B, PDE4C, PDE6G, PDE6H, PDE7A, PDE7B, PDE8A, PDE8B, PDE9A, PDF, PDGFRA, PDGFRB, PDHA1, PDHA2, PDHB, PDIK1L, PDK1, PDK2, PDK3, PDK4, PDLIM5, PDP1, PDP2, PDPK1, PDPR, PDXDC1, PDXK, PDXP, PEAK1, PECR, PFAS, PFKFB1, PFKFB2, PFKFB3, PFKFB4, PFKL, PFKM, PFKP, PFN1, PFN2, PGA3, PGAM2, PGD, PGGT1B, PGK1, PGK2, PGLYRP3, PHGDH, PHKA1, PHKA2, PHKB, PHKG1, PHKG2, PHOSPHO1, PHOSPHO2, PHPT1, PHYH, PI4K2A, PI4K2B, PI4KA, PI4KB, PICK1, PIGA, PIK3AP1, PIK3C2A, PIK3C2B, PIK3C2G, PIK3C3, PIK3CA, PIK3CB, PIK3CD, PIK3CG, PIK3R1, PIK3R2, PIK3R3, PIK3R4, PIK3R5, PIKFYVE, PIM1, PIM2, PIM3, PINK1, PIP, PIP4K2A, PIP4K2B, PIP4K2C, PIP5K1A, PIP5K1B, PIP5K1C, PIP5KL1, PIPOX, PISD, PITPNA, PKDCC, PKIA, PKIB, PKIG, PKLR, PKM, PKMYT1, PKN1, PKN2, PKN3, PLA2G1B, PLA2G2D, PLA2G2E, PLA2G7, PLAU, PLAUR, PLCL1, PLEKHA1, PLEKHA4, PLIN3, PLK1, PLK2, PLK3, PLK4, PLOD1, PLOD2, PLOD3, PLPBP, PLPP1, PLPP2, PLPP3, PLPPR2, PMP2, PMVK, PNCK, PNKP, PNLIP, PNLIPRP2, PNMT, PNP, PNPO, POMC, PON1, POR, PPA1, PPARD, PPAT, PPBP, PPCDC, PPEF1, PPEF2, PPFIA1, PPFIA2, PPFIA3, PPFIA4, PPIA, PPIB, PPIC, PPIF, PPIG, PPIH, PPM1A, PPM1B, PPM1D, PPM1E, PPM1F, PPM1G, PPM1L, PPM1M, PPME1, PPP1CA, PPP1CB, PPP1CC, PPP1R10, PPP1R11, PPP1R12A, PPP1R12B, PPP1R12C, PPP1R13B, PPP1R14A, PPP1R14C, PPP1R14D, PPP1R15B, PPP1R16B, PPP1R1A, PPP1R1B, PPP1R1C, PPP1R2, PPP1R21, PPP1R26, PPP1R37, PPP1R3A, PPP1R3B, PPP1R3C, PPP1R3D, PPP1R3E, PPP1R3F, PPP1R3G, PPP1R42, PPP1R7, PPP1R8, PPP1R9A, PPP1R9B, PPP2CA, PPP2CB, PPP2R1A, PPP2R1B, PPP2R2A, PPP2R2B, PPP2R2C, PPP2R2D, PPP2R3A, PPP2R3B, PPP2R5A, PPP2R5B, PPP2R5C, PPP2R5E, PPP3CA, PPP3CB, PPP3CC, PPP3R1, PPP4C, PPP4R1, PPP5C, PPP6C, PPT1, PPTC7, PRAG1, PRDX2, PRDX5, PRDX6, PREP, PRG2, PRKAA1, PRKAA2, PRKAB1, PRKAB2, PRKACA, PRKACB, PRKACG, PRKAG1, PRKAG2, PRKAG3, PRKAR1A, PRKAR1B, PRKAR2A, PRKAR2B, PRKCA, PRKCB, PRKCD, PRKCE, PRKCG, PRKCH, PRKCI, PRKCQ, PRKCZ, PRKD1, PRKD2, PRKD3, PRKDC, PRKG1, PRKG2, PRKRA, PRKX, PRLR, PRNP, PROC, PRODH, PROS1, PROZ, PRP4K, PRPS1L1, PRSS1, PRSS2, PRSS3, PRSS8, PRX, PSAP, PSAT1, PSKH1, PSKH2, PSPH, PSTPIP1, PSTPIP2, PTDSS1, PTDSS2, PTEN, PTGDR, PTGER1, PTGER2, PTGER3, PTGER4, PTGFR, PTGIR, PTGIS, PTGR1, PTGR2, PTGS1, PTH, PTH1R, PTK2, PTK2B, PTK6, PTK7, PTP4A1, PTP4A2, PTP4A3, PTPA, PTPDC1, PTPMT1, PTPN1, PTPN11, PTPN12, PTPN13, PTPN14, PTPN18, PTPN2, PTPN20, PTPN21, PTPN22, PTPN23, PTPN3, PTPN4, PTPN5, PTPN6, PTPN7, PTPN9, PTPRA, PTPRB, PTPRC, PTPRD, PTPRE, PTPRF, PTPRG, PTPRH, PTPRJ, PTPRK, PTPRM, PTPRN, PTPRN2, PTPRO, PTPRR, PTPRS, PTPRZ1, PTS, PUDP, PURA, PVALB, PVR, PXK, PYCR1, PYCR2, PYCR3, PYGL, PYGM, QDPR, QPCT, QPRT, RAB5A, RAB7A, RAB8B, RAB9A, RABGGTA, RABGGTB, RAF1, RALA, RAMP1, RAMP2, RAMP3, RARG, RARRES1, RBKS, RBP1, RBP3, RCVRN, RDH12, RDH13, RDH14, RDH5, RDH8, RDX, REG1A, REN, RENBP, RET, RETSAT, RFK, RIDA, RIOK1, RIOK2, RIOK3, RIPK1, RIPK2, RIPK3, RIPK4, RLBP1, RNASE2, RNASE3, RNASE4, RNASEL, RNGTT, ROCK1, ROCK2, ROR1, ROR2, RORA, ROS1, RPIA, RPS6KA1, RPS6KA2, RPS6KA3, RPS6KA4, RPS6KA5, RPS6KA6, RPS6KB1, RPS6KB2, RPS6KC1, RPS6KL1, RSKR, RSL24D1, RTCA, RXRA, RXRB, RXRG, RYK, RYR1, S100A1, S100A11, S100A12, S100A13, S100A2, S100A4, S100A7, S100B, S100G, S100P, SAA1, SACM1L, SAR1B, SAXO4, SBF1, SBF2, SBK1, SBK2, SCARB1, SCGB1A1, SCLY, SCMH1, SCN10A, SCN11A, SCN1A, SCN1B, SCN2A, SCN2B, SCN3A, SCN4A, SCN4B, SCN5A, SCN9A, SCNN1A, SCNN1B, SCNN1D, SCNN1G, SCPEP1, SCTR, SCYL1, SCYL2, SCYL3, SDF2, SDHA, SDS, SDSL, SEC14L2, SEC14L3, SEC14L4, SELE, SELP, SEPSECS, SERPINA1, SERPINA5, SERPINB2, SERPINB3, SERPINB6, SERPINC1, SERPIND1, SFTPA1, SFTPD, SGK1, SGK2, SGK3, SGPL1, SGPP1, SH3KBP1, SHARPIN, SHMT1, SHMT2, SHPK, SI, SIGLEC1, SIGLEC7, SIGMAR1, SIK1, SIK2, SIK3, SIRPA, SIRPD, SIRT3, SKP1, SKP2, SLC12A1, SLC12A2, SLC12A3, SLC12A4, SLC12A5, SLC12A6, SLC12A7, SLC13A1, SLC13A2, SLC13A3, SLC16A1, SLC16A2, SLC16A3, SLC16A4, SLC16A5, SLC16A6, SLC16A7, SLC16A8, SLC18A1, SLC18A2, SLC19A2, SLC19A3, SLC1A1, SLC1A2, SLC1A3, SLC1A4, SLC1A5, SLC1A6, SLC1A7, SLC22A11, SLC22A4, SLC22A5, SLC22A6, SLC22A8, SLC23A1, SLC25A10, SLC25A12, SLC25A13, SLC25A15, SLC25A18, SLC25A2, SLC25A20, SLC25A22, SLC25A29, SLC25A4, SLC25A5, SLC25A6, SLC29A1, SLC2A2, SLC32A1, SLC36A1, SLC38A3, SLC3A1, SLC5A6, SLC6A1, SLC6A14, SLC6A2, SLC6A3, SLC6A4, SLC6A5, SLC6A7, SLC6A8, SLC6A9, SLC7A1, SLC7A11, SLC7A2, SLC7A3, SLC7A4, SLC7A8, SLC7A9, SLC8A1, SLC9A1, SLCO2B1, SLK, SMG1, SMOX, SMPD1, SMPD4, SMS, SNAP23, SNAP25, SNRK, SNRPA, SNU13, SNX3, SOAT1, SOAT2, SOD1, SORCS3, SORD, SPEG, SPHK1, SPHK2, SPHKAP, SPINK6, SPIRE2, SPR, SPRYD3, SPTBN1, SPTLC1, SPTLC2, SPTLC3, SQLE, SRC, SRMS, SRPK1, SRPK2, SRPK3, SRR, SSB, SSH2, SSH3, SST, SSTR1, SSTR2, SSTR5, ST14, STK10, STK11, STK11IP, STK16, STK17A, STK17B, STK24, STK25, STK26, STK3, STK31, STK32A, STK32B, STK32C, STK33, STK35, STK36, STK38, STK38L, STK39, STK4, STK40, STKLD1, STMN4, STRADA, STRADB, STYK1, STYXL1, SUCLA2, SUCLG1, SUCLG2, SUCNR1, SULT1A1, SULT1B1, SULT2A1, SUOX, SV2A, SYK, SYN1, SYNC, SYT2, SYTL4, TAAR1, TAB1, TAB2, TACR1, TAF1, TAF1L, TAOK1, TAOK2, TAOK3, TAP1, TARS1, TARS2, TAS1R2, TAT, TBCK, TBK1, TBXA2R, TBXAS1, TCN1, TEC, TEK, TESK1, TESK2, TEX14, TF, TFF2, TFPI, TGFBR1, TGFBR2, TGM2, TH, THAP12, THNSL1, THRA, TIE1, TK1, TK2, TLK1, TLK2, TLL2, TLR2, TLR7, TLR8, TMLHE, TMPRSS15, TNFSF11, TNFSF13B, TNIK, TNK1, TNK2, TNNC1, TNNC2, TNNI3, TNNI3K, TNS2, TOP1MT, TP53RK, TPD52L3, TPH1, TPI1, TPK1, TPMT, TPSAB1, TPSB2, TPTE, TPTE2, TRAF3IP3, TRAPPC1, TRAPPC2, TRAPPC3, TRAPPC4, TRAPPC5, TRAPPC6A, TRAPPC6B, TRDMT1, TREM1, TRIB1, TRIB2, TRIB3, TRIM24, TRIM28, TRIM33, TRIO, TRPA1, TRPM6, TRPM7, TRPM8, TRPV1, TRPV3, TRRAP, TSKS, TSPO, TSSK1B, TSSK2, TSSK3, TSSK4, TSSK6, TST, TTBK1, TTBK2, TTK, TTN, TUB, TUBA1B, TUBA3C, TUBA4A, TUBA8, TUBB, TUBB1, TUBB2B, TUBB3, TUFM, TWF1, TWF2, TXK, TXNDC12, TXNRD1, TYK2, TYR, TYRO3, TYROBP, UAP1, UBA1, UBC, UCK1, UCK2, UCKL1, UGCG, UGDH, UGP2, UGT1A9, UGT3A1, UHMK1, ULK1, ULK2, ULK3, ULK4, UPP1, UQCR10, UQCRB, UQCRC1, UQCRQ, UROD, VAMP1, VAMP2, VARS1, VDAC1, VDAC2, VDAC3, VKORC1, VKORC1L1, VRK1, VRK2, VRK3, VTN, VWF, WARS1, WARS2, WDSUB1, WEE1, WHR1, WNK1, WNK2, WNK3, WNK4, XYLB, YARS1, YARS2, YES1, ZAP70, ZC3HC1, ZFY, ZMYND8
Column: 13046_2024_3027_MOESM2_ESM.xlsx-merged_counts-gene; 13046_2024_3027_MOESM3_ESM.csv--index; 13046_2024_3027_MOESM3_ESM.csv--gene

Paper: PMC10986136 (part 1 of 2)
